Paper: PMC3636100
Gene lists read by software from the paper's tables and supplementary files (Rummagene). Names were converted to human gene symbols, whatever the organism studied; row order is not kept.

Column: pgen.1003455.s008.doc-0-SCZ_BD
Caption: other loci have been reported to show borderline association with bipolar disorder or schizophrenia (**Table S1**)  Associated loci and previous GWAS findings.(DOC)  Click here for additional data file
Genes (55): IFI44 NMB HLA-DRA VRK2 CNNM2 RRP12 PPM1F ZNF276 TMCO5A TTC7B SHISA9 TRANK1 DAOA KIF5C SNORC LY6G6C HLA-DQB2 EP300 LPAR3 SH3RF3 AGAP1 MMP16 NTRK3 RAD51AP2 ITIH4 HLA-DRB5 ABCA1 GCKR SUFU NT5C2 PLCB2 ANK3 LRP5 HLA-DMA HLA-DOB GAL PTPRG CWC22 SCGN PIK3C2A PRPF3 DNAJA3 SNX19 ZNF311 MICA MRM2 CACNA1C LARGE1 H2BC5 CUL9 IGSF9B RERE SORBS2 ZSCAN23 TRIM26

Column: pgen.1003455.s008.doc-1-BD_SCZ_not_already_in_SCZ_BD_part_of_Table_above
Genes (23): NOTCH4 VPS9D1 RPS6KA2 TRIM8 TENM4 EML1 CACNB2 NGF ITIH3 SYNE1 MAD1L1 TENM2 CDH11 RASIP1 THSD7A ITGB2 AKTIP LMAN2L PLEKHO1 SLITRK1 DHH SIPA1L2 NEDD1
